Paper: PMC12142828
Source: Rummagene, which extracts columns of genes from supplementary tables. Genes are given as human symbols even where the study used another organism, and not in the table's order.

Column: 12943_2025_2341_MOESM2_ESM.docx-3-TENM3-AS1
Genes (7): ACTB, CD36, CPT1A, EGR1, FASN, GAPDH, SCD

Column: 12943_2025_2341_MOESM3_ESM.xlsx-Tab_S9-Unnamed_1
Genes (264): ALX3, ARGFX, ARNT2, ATOH1, ATOH7, BARHL1, BARHL2, BARX1, BARX2, BHLHA15, BHLHE22, BHLHE23, BHLHE40, BSX, CDX1, CDX2, CDX4, CLOCK, CTCFL, CUX1, DLX1, DLX5, DLX6, DMRTA2, DRGX, E2F1, E2F4, E2F6, EBF1, EGR1, EGR2, EGR3, EGR4, EHF, ELF1, ELF2, ELF3, ELF5, ELK1, EMX1, EMX2, EN1, EN2, EPAS1, ESX1, ETS1, ETV1, ETV4, EVX1, EVX2, FEV, FEZF2, FIGLA, FLI1, FOXA1, FOXC1, FOXD2, FOXH1, FOXI1, FOXL1, FOXO3, FOXP3, GABPA, GATA2, GATA3, GATA5, GATA6, GBX1, GBX2, GRHL2, GSC, GSC2, GSX1, GSX2, HES1, HES2, HES5, HESX1, HEY1, HEY2, HIC2, HIF1A, HINFP, HMBOX1, HNF1A, HOXA1, HOXA10, HOXA13, HOXA2, HOXA3, HOXA4, HOXA5, HOXA6, HOXA7, HOXA9, HOXB1, HOXB13, HOXB2, HOXB3, HOXB4, HOXB5, HOXB6, HOXB7, HOXB8, HOXB9, HOXC10, HOXC11, HOXC12, HOXC13, HOXC4, HOXC8, HOXC9, HOXD11, HOXD13, HOXD4, HOXD8, HOXD9, IKZF1, IKZF2, ISL2, ISX, KLF1, KLF10, KLF11, KLF12, KLF14, KLF15, KLF16, KLF2, KLF4, KLF5, KLF6, KLF7, LBX1, LBX2, LHX1, LHX2, LHX5, LHX6, LHX9, LMX1A, LMX1B, MAX, MAZ, MEF2A, MEF2C, MEIS1, MEIS2, MEIS3, MEOX1, MEOX2, MIXL1, MNT, MNX1, MSANTD3, MSGN1, MSX1, MSX2, MXI1, MZF1, NEUROD2, NEUROG1, NEUROG2, NFATC2, NFATC3, NFATC4, NFIC, NFIX, NFKB1, NFYA, NKX2-2, NKX2-3, NKX2-4, NKX2-8, NKX3-2, NKX6-1, NKX6-2, NKX6-3, NOTO, NR1I3, NR2C1, NR2C2, NR4A2, NRF1, OLIG1, OLIG2, OLIG3, OSR2, OTX1, OTX2, PATZ1, PBX1, PDX1, PITX2, PITX3, PLAGL2, POU5F1, POU6F1, POU6F2, PRRX1, PRRX2, RAX, RAX2, REL, RELA, RHOXF1, SHOX, SMAD2, SOX10, SOX13, SOX15, SOX18, SOX2, SOX4, SOX8, SP1, SP2, SP3, SP4, SP5, SP8, SP9, SPI1, SPIB, SRY, STAT3, TCF21, TCF3, TCF4, TCF7, TCF7L2, TCFL5, TFAP2A, TFAP2B, TFAP2C, TFAP2E, TFAP4, TFDP1, THAP1, TLX2, UNCX, USF1, VAX1, VAX2, VEZF1, VSX1, VSX2, YY1, ZBED4, ZBTB14, ZBTB26, ZBTB7B, ZBTB7C, ZEB1, ZKSCAN5, ZNF148, ZNF175, ZNF281, ZNF35, ZNF354C, ZNF768, ZNF770, ZNF784, ZSCAN21
